Paper: PMC8235805
Source: Rummagene, which extracts columns of genes from supplementary tables. Genes are given as human symbols even where the study used another organism, and not in the table's order.

Column: 12864_2021_7782_MOESM1_ESM.docx-0-SUPPLEMENTARY_TABLE_1
Caption: A panel of 2**1**  Additional file 1: Supplementary Table 1. Secondary analysis of candidate genes. The symbols, names, and functions of genes included in the secondary analysis due to their role in melanin synthesis or melanosome structure
Genes (21): EN2, MC1R, CYB5R3, AGRP, SLC45A2, POMC, RACK1, PMEL, MIF, LAMP2, ATP6V1B2, ATP6V1A, SHH, LAMP1, VAT1, TYR, GPR143, COMT, MLANA, PAXIP1, MNX1

Column: 12864_2021_7782_MOESM3_ESM.docx-0-SUPPLEMENTARY_TABLE_3
Caption: deletion/insertion mutations in our cohorts of PDS patients and control subjects in each of 17,25**3**  Additional file 3: Supplementary Table 3. Secondary analysis: mutations detected in whole exome analysis
Genes (6): TPO, F10, ADCY5, GET4, MRAP, KRT37
